Source: Rummagene, which extracts columns of genes from supplementary tables. Genes are given as human symbols even where the study used another organism, and not in the table's order.

Genes (5): CD4, CD68, CD8A, NCAPG2, PECAM1
Column: CDI2011-307631.nxml--Marker
Caption: for the detection of MTB. The pretreatments, dilutions, and incubation times are shown in **Table 1**  Conditions for immunohistochemistry staining of immune cell markers and MTBCD4CD8CD20CD31CD68DEC-205Foxp3MTB

Paper: PMC3010642
